Paper: PMC10518090
Source: Rummagene, which extracts columns of genes from supplementary tables. Genes are given as human symbols even where the study used another organism, and not in the table's order.

Column: 12967_2023_4541_MOESM2_ESM.xlsx-Sheet1-Unnamed_1
Caption: logFC value. The MCC rank score of hub genes is shown in Additional file **2**  Additional file 2. MCC rank score
Genes (50): NDP ID1 MMP14 MAP2K7 HBEGF SPP1 COMP HLA-DPA1 GDNF MMP3 PTPN22 ACTG2 NANOG INHBA WNT5B ACTC1 TGM2 HLA-DRA ROR2 ANGPT1 CD74 ITGB2 ZFP36 POSTN MAOB DUSP1 S100B HLA-DMB FKBP5 NEDD9 APOE TNFRSF11B VEGFD KLF6 GSN NEFL WNT5A CXCL5 CXCL3 LBP MMP1 PXN IGF1 CXCL6 CX3CR1 ANKH JUN FGFR3 PENK FGF14
